Gene lists read by software from the paper's tables and supplementary files (Rummagene). Names were converted to human gene symbols, whatever the organism studied; row order is not kept.

Genes (15): SH2B3, NPPA, FES, NOTUM, METAP1, SULT1A1, SERPINE2, FGF5, RGS18, GDF15, MANEA, ADAMTS13, APOBR, PZP, FGL1
Column: v1.xml-Table_2-Protein

Paper: PMC7616531
